Source: Rummagene, which extracts columns of genes from supplementary tables. Genes are given as human symbols even where the study used another organism, and not in the table's order.

Genes (6): C3, C7, C4A, C5, C6, C2
Column: dhps-12-103.nxml--Ciprofloxacin_IV; dhps-12-103.nxml--Product_Code_5µg
Caption: of S. typhi, P. aeruginosa and E. coli against ciprofloxacin brands is indicated in **Table 5**  Antibacterial Activities of the Ciprofloxacin BrandsSalmonella typhiC1C2C3C4C5C6C7C8

Paper: PMC7369296
